Paper: PMC12781864
Gene lists read by software from the paper's tables and supplementary files (Rummagene). Names were converted to human gene symbols, whatever the organism studied; row order is not kept.

Column: HUMU-2026-8778797-s001.xlsx-TableS1-Supplementary_Table_1_Summary_of_10_migrasomes-related_genes
Genes (10): CPQ EOGT ITGA5 ITGB1 NDST1 PCCA PIGK SHARPIN TSPAN4 TSPAN7
